Paper: PMC9307382
Gene lists read by software from the paper's tables and supplementary files (Rummagene). Names were converted to human gene symbols, whatever the organism studied; row order is not kept.

Column: BMRI2022-5975223.nxml--Target
Caption: strongly with the five targets. The detailed results of molecular docking is seen in **Table 2**  Molecular docking results of 5 main active ingredients and 5 core targetsTGFB1Beta-sitosterolEupatinToralactone(-)-CatechinPTGS2PIK3CGESR1JUN
Genes (5): ESR1, JUN, PIK3CG, PTGS2, TGFB1
